Paper: PMC13669177
Source: Rummagene, which extracts columns of genes from supplementary tables. Genes are given as human symbols even where the study used another organism, and not in the table's order.

Column: Supplementary_file_1.DOCX-0-Item
Genes (9): ADCY1 TCF20 ADCY3 SCN8A SCN11A APP SCN10A ADCY2 ADCY4
